Paper: PMC6800478
Gene lists read by software from the paper's tables and supplementary files (Rummagene). Names were converted to human gene symbols, whatever the organism studied; row order is not kept.

Column: supp_072157.119_Supplemental_Table_S4.xlsx-ELAVL1_interactors_in_myc_list-Interactors_of_ELAVL1_present_in_myc_list_by_BioGRID_and_STRING_analysis
Caption: Supplemental Material
Genes (36): TMEM263, TOP1, SNRPD3, PABPC1, RAB1A, GDI2, HMGB2, DDX17, RCC2, SFXN1, ACTN4, LUC7L2, STIP1, KPNB1, VCP, NCCRP1, RAB10, SDHA, PRKDC, SERPINH1, IGF2BP1, PPP2R1A, CAPZA1, DDX18, EIF2S3, IDH1, RUVBL1, H2AZ2, RANBP1, YWHAG, STOML2, CANX, UBE2NL, YTHDF2, SRSF1, UBE2N

Column: supp_072157.119_Supplemental_Table_S6.xlsx-myc_201-Unnamed_2
Caption: Supplemental Material
Genes (22): QKI, MBNL1, SRSF7, SRSF9, RBM4, SNRPA, YTHDC1, RBMY1A1, EIF4B, PABPC1, SRSF2, HNRNPA1, YBX1, ELAVL1, SRSF1, NONO, RBMX, KHDRBS3, KHSRP, FUS, ACO1, SRSF10

Column: supp_072157.119_Supplemental_Table_S6.xlsx-myc_207-Unnamed_2; supp_072157.119_Supplemental_Table_S6.xlsx-myc_202-Unnamed_2; supp_072157.119_Supplemental_Table_S6.xlsx-myc_205-Unnamed_2
Caption: Supplemental Material
Genes (25): ELAVL2, EIF4B, MBNL1, RBMX, SRSF7, YBX1, RBMY1A1, HNRNPA1, PTBP1, SRSF1, SRSF10, SRSF9, KHSRP, SNRPA, SRSF2, RBM4, KHDRBS3, YTHDC1, FUS, RBFOX1, ELAVL1, NONO, ZFP36, PABPC1, ACO1

Column: supp_072157.119_Supplemental_Table_S5.xlsx-Foglio1-Unnamed_2; supp_072157.119_Supplemental_Table_S3.xlsx-c-Myc_interactome-Unnamed_1; supp_072157.119_Supplemental_Table_S1.xlsx-myc_enriched_proteins-Unnamed_2
Caption: Supplemental Material
Genes (224): RPL34, HMGCS1, AHNAK, ACLY, AK2, NOLC1, LGALS7, HSPH1, CANX, PSMB5, ALOX12B, YWHAG, RPS6, LBR, RPL10, H1-10, PSMA7, VCP, EEF1G, AP2B1, PRKDC, HNRNPAB, PPP2R1A, TXN, DDX17, FASN, RPL31, DDX1, TCP1, H1-2, ATIC, SNRPD3, IDH1, TFRC, CLTC, H2AZ2, SBSN, HBA1, SNRPN, ELAVL1, TOP1, CCT7, EIF6, FERMT3, MCM3, CCT3, CTSD, FLNA, EBNA1BP2, RPS27, TUBB4B, TCOF1, YTHDF2, TMEM263, RPS24, SRP14, SDHA, PHB1, ARG1, CCT4, SFXN1, EIF5B, PSMB2, HSP90B1, TALDO1, RPL29, SEC24C, EIF2S3B, SLC25A1, NOP56, AZGP1, PSMA8, RPL12, PSMB6, RPS19, COX4I1, SNRPB, CCT2, MDH2, UBE2N, ACTN4, H2AZ1, FARSB, P4HB, CAPZA1, RANBP1, CDC37, H2BC11, MCM7, RAB10, RPN2, SERPINB12, MCM2, VAPA, PICALM, ETFA, RPL23A, RPS2, PSMD2, IMMT, ACO2, RPLP0, H2BC21, RCC2, STAT5B, STOML2, RPS4X, DDOST, GDI2, SND1, TLN1, CYCS, FBL, RPL11, RPL24, OLA1, FKBP4, BRIX1, S100A9, HBG1, YARS1, LRRC59, GANAB, SF3B2, RPL35A, NOP2, HACD3, RPS15A, H1-3, RPL27, DDX18, PA2G4, HSPA4, ACAT1, RPL19, IGF2BP1, PSMA6, RPL23, DHX15, RPL3, RPS25, VDAC1, PDIA3, RPL22, RPL14, KPNB1, KPNA2, RPL10A, AHCY, RSL1D1, RPL13A, HMGB2, AARS1, RPL8, EMD, ETFB, STIP1, ESYT1, TMEM33, NCCRP1, NUDC, FLNC, RPS18, PYCR1, RALY, MBOAT7, RRBP1, H2BC17, LONP1, UBE2NL, BLVRB, EEF1D, PAICS, PHB2, H2BC3, EPRS1, RPS23, HADHA, TRAP1, H1-4, S100A8, CCT6A, MCM6, CS, HMGN2, VCL, STAT5A, CRYZ, RPL17, PGAM1, RAB1A, RUVBL1, RPL35, RPS9, SRSF1, TARS1, RPL26L1, PDIA6, SRSF2, HNRNPR, RPL9, OAT, IMPDH2, RPL18A, HSPE1, RPL10L, MYBBP1A, CCT5, RPL13, RPL18, SERPINH1, SHMT2, VARS1, EIF2S3, DARS1, GSDMA, RCC1, MDH1, NOP58, SERPINB3, LUC7L2, RPL26, RPS20, PABPC1
